Paper: PMC7771712 (part 2 of 2)
Source: Rummagene, which extracts columns of genes from supplementary tables. Genes are given as human symbols even where the study used another organism, and not in the table's order.

Column: oncotarget-11-4735-s002.xlsx-Supplementary_Table_4-Unnamed_1
Genes (1353): MARVELD1, TSPYL1, GPR160, BRD1, HNRNPF, PRIM1, ZNF335, DCP1B, H2BC12, PRELID3A, MSANTD3-TMEFF1, GGTLC1, ADRA2C, AKAP1, MYBL2, SHC2, PRMT2IP, WDHD1, GRHL3, MYOF, NTS, FGD3, C2CD4C, RASIP1, GNPTG, SCARB1, ART5, MID1IP1, ANKRD52, GLDC, ZNF814, PRTG, CHMP1B, GRB7, CTH, CKLF, LYPD1, ATXN10, HLA-A, KAZALD1, SPATA20, SYNPO, TMED4, NR3C1, SARDH, EML1, APELA, KAT2B, PALS1, RDX, CD82, CISD2, RNF43, NLRP7, SPINK2, CPXM1, ANKRD37, LRRC24, C11orf96, VGLL4, H1-4, MLLT6, MTCH2, PACS2, CCDC77, GPHN, MICB, SSRP1, LAMB1, LRP4, PLAU, KCNK1, MCM8, DLGAP5, DUSP3, SYNDIG1, KLRG2, SPATS2L, ATF7IP2, FGD4, KIRREL1, TRAF5, LMO4, FNBP1L, EPHX1, LINGO1, H2BC5, CUTA, CTSC, ATP5F1E, OST4, FYTTD1, ST3GAL1, SLC39A13, SLC16A1, ANKRD35, NANOG, SLC2A8, C2CD2L, RESF1, HSD17B8, TMEM59L, RGS2, ESRP2, RELL2, RNF138, GABRB3, BMPR1A, OGFRL1, NDUFAF8, HOXC9, FGFR3, GGT1, TBL1X, ZNF766, GLS, CD9, TUBB2B, NDN, FZD7, PDE4A, PKIG, PEX11B, PRRT3, FAM174A, TPPP, SH2B2, KIF2C, H2AC7, H3C15, ARHGEF16, GABRP, STRA6, VRTN, CRYM, TRIM37, AMT, AP1S3, CLIC3, TMED3, TFPI2, ANTXRL, LDOC1, CIMAP1D, HSPB8, MBNL1, JCAD, FRAT2, URI1, IQCE, DHRS7, CHCHD10, MYO5A, NR1H3, STOX2, KNTC1, BEX3, CTSH, PREPL, ZBED3, TMEM63C, MCUR1, PLPP5, MMP9, ESPNL, LDHB, TMEM8B, MGAT2, SIRPA, P3H1, C1orf53, GATA6, GALNT7, NIPA1, PGM1, DNMT3L, SELENOM, GNA11, FAM107B, LMO1, RHOD, ZNF655, SLC44A1, PABPC3, MAGEL2, NTF3, H2BC9, UNK, FA2H, MCAM, TSPAN18, ZNF256, RBPMS, PKMYT1, RAB40B, NIPAL3, NMRK2, SPR, ALPL, RUMY4, C3orf18, ING2, BACE1, SBF1, APLP2, PURA, RAI1, MGAT3, TLE5, TMEM130, RSRC2, KIFC1, ANXA4, GPR19, WBP1, RPS6KA5, ACTG2, LIN7B, DZIP1, MFSD1, CCDC107, CLN5, SNX2, PON2, PUDP, TPD52, SIL1, SMAGP, PTK2B, UHMK1, CDYL, CARHSP1, IDNK, RTN2, DEK, ZNF362, MYL5, ZFP42, ATP1A1, NUDT1, ITPRID2, SPAG16, CENPU, TMEM59, MOXD1, GNAZ, IGF1, ZNF326, CECR2, H3C11, DRC11, FIGNL2, C17orf58, BID, CDKN1A, CCNB1IP1, PRAF2, PCDHB5, MDC1, ARNT2, IGF2BP2, ADAT3, NPDC1, ADAM15, FST, LHX2, TMEM185B, TGFBI, SAMD10, CFAP36, RAB31, GOLM2, CYSTM1, DNAJB2, UQCRH, AR, P3H4, COL4A2, PDE6G, UBE2E3, PTPN12, DMD, PDGFB, SCAMP5, OVOL1, FBLN5, FRMD6, FGF13, TFRC, PACS1, EPOP, TCF15, SLC25A29, FNDC10, AGPAT3, LRP5, NPFF, HSPG2, B2M, CDT1, UGCG, ORAI1, RAB11FIP5, NPEPL1, SYNE2, TET1, GPC6, ENTPD4, SEMA4F, CREB3L2, PROCR, CDC25A, CYBRD1, TRIM45, RAB3B, C1R, PRAP1, PPP2R3B, ZCCHC2, ABCA1, GPC2, SLC7A5, SSC4D, TMEM44, PHLDA1, WDR86, PLAAT4, TICAM1, FOXD3, TUBD1, WLS, TBL1Y, MAPK11, LSG1, NCAM1, TMEM121, INPP5F, KIF26A, HEXA, MBLAC1, TEX19, GNS, SLC35F5, PPWD1, CACNA2D2, PIP4K2A, CITED4, UTP4, LSM6, MICALL2, MKRN2, METTL13, HPDL, SPP1, NAXE, GALNT6, COL1A2, CRAT, ADD3, ZNF845, LBR, MYRF, AUH, ZC3HAV1, ARHGEF4, SMIM3, KIF20A, NUPR1, TCF7L1, MEX3A, DMTN, GASK1B, NAP1L1, DUSP4, FOXM1, SINHCAF, CRYL1, DCAF4, DEAF1, ST6GAL1, RAP1B, SLC39A1, PACSIN3, S100A10, C20orf141, KLF2, MT-ND5, PLK1, PEX12, SHPK, RNF145, APOBEC3F, ZBTB47, NDST1, PRKX, STRADB, TSEN34, SLC5A3, MCM4, SNX1, CATSPERZ, GADD45A, PPM1D, MELTF, MAP9, MIMS2, HTR7, LHX1, CXCL12, NAGK, MFAP4, TRAK1, ZFP64, NKX3-2, DRAXIN, FANCA, SWI5, PCP4, PPP2R2B, SLC7A8, RAB24, CDH11, E2F2, ANKRD39, CDKN1C, MACROH2A1, INSYN1, GBA1, MARCHF9, FKBP14, EPHX3, TERF1, LOC647264, OLFML3, F11R, PCDH7, FCGRT, NCKAP1, NID1, SP5, HK2, GRB10, MEIS2, HMGB2, SCARB2, SOX2, DISP2, CHPF, TNFRSF10D, RNF125, KCNJ8, SLC8A2, SOCS1, CCDC50, TNC, ABHD12B, AGRN, FBXO44, TEAD4, RNF34, TTYH1, APOC1, ZIC3, SNCA, APPBP2, SALL4, FBXO41, PCCA, SARAF, REPS1, BUB1, PTGIS, PDGFC, IFI6, CFL2, NUP85, LYPD6, STK32C, THBS1, SLC4A11, MTDH, ZNF281, KREMEN2, TEX2, UNG, GFOD1, KDM2B, RNF103, SPIRE1, VASH2, LPGAT1, CLDN10, ALDH2, TCF7, MOV10, TVP23B, YPEL3, HOXD13, CEP72, NXF1, SPTAN1, SMIM1, HELLS, TGFBR2, GAL, TRA2B, SLC30A1, CDC42EP1, S100A16, TUBB6, PSRC1, MTNAP1, TAF1B, USP18, COBLL1, CD151, EMC9, INHBA, FABP5, RASGEF1A, HMGA1, H2BC14, EML4, VTCN1, CAVIN3, ADRB2, MIIP, EXOSC8, AKAP17A, RIN2, JARID2, SIAH2, FGFRL1, ADD2, TMEM255B, ADAMTSL2, DAZAP2, IRX2, INCENP, H3C13, DEPP1, VWF, FCHO1, PHYH, METRN, COMT, BNIP3, TBC1D9, TM7SF2, STMN1, CKAP4, RALB, ARHGAP22, BEND4, ARL6IP1, COA7, LMCD1, TCTN1, SLC6A6, GGTLC2, NUDT4, RRAS2, LPIN1, BACE2, ADGRB2, ICAM1, SPRR2F, FGFR1, CTSL, MPPE1, GNB3, ZNF384, USE1, PLSCR1, FBN2, ALDOC, BAD, ITGA7, LCLAT1, RNF213, TMEM263, TSPAN3, PLBD1, SEMA6A, BST2, MAP2K6, GPM6B, LYRM4, CPTP, C2orf68, RDH10, GALNT14, LYAR, ROR1, RMI2, HID1, E2F8, CCDC3, TAP1, BORA, HHLA1, MED8, ARL2BP, NAA50, PAXIP1, CST5, TNS1, C19orf33, SPRR2D, COBL, TAPBP, CDCA3, IGFBPL1, CCDC137, GSTO1, TDP1, C5orf24, PRKAR2B, TRADD, PRIM2, CILK1, PHLDA2, POP4, CRYAB, HDGFL3, PDE4DIP, CYP2S1, MRS2, KLK8, GATA3, EFEMP1, PITX2, IFI27L2, PPAT, CCL26, NOA1, CTSV, AKAP8L, LYSMD2, TJP2, PDLIM3, SRGAP2, LIN28A, PLEKHA3, C1orf198, PRICKLE1, MGST2, IGFBP6, EIF2B5, LSP1, BBC3, EPHX2, CDH3, MIS18A, FOXO4, ID4, PCYOX1, HIC2, SLC48A1, RFC2, OAT, MAP3K20, TOM1L2, CDC7, SDSL, LMTK3, DHRS3, ZEB1, SLC40A1, GNAS, MBD2, RNPEPL1, MIGA1, INTS13, ANTXR1, MT-ND1, DPP4, KCNH2, NDUFAF7, ABCA3, MAPRE1, S100A3, PCYOX1L, LGALS3, SNPH, H2BC11, PLEKHF1, ANO2, EHD4, SIGMAR1, CDYL2, IP6K2, EBP, EIF4EBP1, TKT, MGST1, LMNB1, SLC7A3, SCD, TMEM25, FBL, SAP25, NMB, CERS1, ZNF75A, SREBF2, ZSCAN10, TGOLN2, TRIM58, TCEAL9, VSIR, TFEB, NKD2, STON1-GTF2A1L, ZBTB4, PPME1, EPCAM, ABAT, KRT80, ADGRV1, PAM, PDK1, VANGL2, CEP170B, CBX2, SULT1A2, FASN, SET, CDKN3, UBE2I, CCNA2, ADARB1, CLDN6, HSBP1L1, FIS1, MORN2, DPPA2, BTBD9, GUCY1A1, NOL4L, PCDH1, GMNN, SAT1, D2HGDH, PHB2, EZR, FBN3, NANOS1, GLT1D1, TLCD3A, TBX3, ADCY3, ROR2, TERF2IP, EPHA2, SNCAIP, EIF2S1, PLD2, HOXC6, TROAP, RHEBL1, NOTCH3, ID2, NMU, SLCO4A1, PDGFA, TNRC18, GDF3, WFS1, FAM89B, MAP6, KRT19, ENPP4, TIAM2, CAND1, H2BC13, VCX2, DOK1, TPD52L1, EPHB6, BIK, PPM1N, H1-0, AEBP1, COL5A2, P4HA2, TMSB15A, DUSP8, A1BG, ASPHD1, SOX3, ZNF385A, SPON2, LRP10, MFAP5, FOSL2, EFCAB11, ACAN, NENF, REEP2, ATP7A, HSD3B1, HNRNPU, TWIST1, MVP, STEAP3, RNF24, GFRA1, PPP1R13B, GDF11, SPTBN1, TUFT1, EGLN1, HINT3, SNN, TNNT1, TRIB3, KDF1, ALDH1A3, TCEAL1, RGS10, HSPA14, FAM20A, MEIOB, NFE2, PUS1, SULF1, PLXNA3, KBTBD13, SULT1A4, SLC10A4, ATP6AP1, FZR1, KBTBD11, METTL26, EFEMP2, SEZ6L2, RNF207, BCL3, DCLK1, CDKN2A, DNMT3A, MELK, HEY1, RUSC2, TPST1, IQSEC2, LYPLA1, TFCP2L1, ORAI2, KCNMB4, BEGAIN, PRODH, RCOR1, NDUFAF3, COMTD1, SMAD6, RASL10A, ITM2A, TEX261, GPRC5A, ABCC2, GPC3, NEK3, NUCB2, ZNF512B, FOXO6, AGAP1, SLC1A3, ADA2, RCOR2, EVI5L, DAGLB, PSAT1, ARHGEF40, ZNF423, ITPKA, WNT6, MPZL3, TBX2, PPRC1, NREP, CHST6, WEE1, KLF8, TIPARP, MRTFB, ERRFI1, OLFML2A, CPXM2, PROSER1, CRELD1, MESP1, IFITM1, KLF9, GDF15, ABHD14A, TBPL1, FSTL3, SUMF1, ARSA, DCTD, ZNF503, H4C8, STOM, PLEKHB1, NOTCH2, IVD, TFAP2C, COMMD3, CDC42EP2, ZNF398, UBE2O, CA2, COL4A1, XAGE1B, RND3, TEPSIN, SLC9A7, MAPK4, KIAA1217, ACADVL, RFC4, HAUS5, FERMT1, ACOX2, PPIB, CHST11, POU5F1, HGSNAT, MBNL2, ANK3, CTBS, ARPIN, GIPC1, BLMH, CIB1, ZNF837, TIGAR, NOPCHAP1, F2RL1, GGA3, GPC1, C2CD5, NUDT18, CREBL2, ITGB4, STAT6, RBPMS2, TMBIM4, MAPKBP1, GJC2, TRAF4, LPIN3, RTL5, SIPA1L1, SH3D19, CLEC4D, SCGB3A2, TM2D1, UBALD2, SLC50A1, MFGE8, ELF3, EPS8, FRMD4B, RFTN1, ERICH5, CELF6, PCBD1, TNNC1, MICOS10-NBL1, ITGA3, CAND2, FAT3, DCPH1, TRIM71, FAH, PRMT1, NOG, KLK6, PTBP3, ATP1A2, SPRYD3, TERT, NXPH4, AUTS2, TRIM28, MCEE, PMAIP1, ANXA2, BBS4, FUS, H2AC21, BACC1, OSBPL6, FZD6, CUX1, MEST, RIMKLB, UTF1, ATP7B, LEPROTL1, TNFRSF10C, GYPC, H2AC19, KPNA2, REST, KATNA1, DGKQ, ATP10A, ARMC9, VASN, KLF6, HLA-DRB3, CHST7, BASP1, DPPA4, FKBP9, ZNF697, AP1S2, MRPL10, KCNJ18, HDLBP, EDRF1, TBC1D2B, CHST15, SPNS2, PTH1R, GJA1, KREMEN1, SLC26A6, ABLIM2, ISG15, KLF11, RMI1, CCDC74B, CTBP2, RNF149, H1-3, TESK1, QSOX2, HAND1, CD70, COQ5, LUC7L, HLA-DPA1, CYTH3, AQP1, TP53INP1, RUMY1, CCND2, NES, CTSA, RNF38, HEG1, SALL3, FXR1, PIGH, VEGFB, CASP7, TMEM37, CADM1, ASAP2, UPRT, HLA-DQB1, EFHD1, PTPN18, ROM1, CTSZ, ZSWIM8, KRTAP6-3, PLK2, DUSP28, FBXO46, TNFRSF25, PDK2, PELI3, POLH, APH1B, GUK1, BORCS7, DDX11, IRF7, NNMT, KANK4, H2AC8, CTDSPL, OBSL1, CTDP1, CD55, DNAJC7, LY6K, MMP2, CPEB1, NCOA7, PIF1, ZFYVE21, H2AC20, MFAP3L, HLA-DRB1, GLRX, RBM38, PLA2G12A, GAMT, UQCRQ, SLC37A3, MTHFD1, CCDC28B, SMIM29, ATOSA, PPP1CC, WDR33, VIPR1, IMPDH1, MYC, CD302, SMIM13, NETO2, BCL2L12, MARVELD2, H2BC3, NEURL1, NRK, CPAP, PAICS, ETV1, PTPN6, CYB5A, VASP, MAGOH, MAD2L2, IL13RA1, SLC2A6, KLHL17, PPP1R13L, SIGIRR, SLC7A7, FLRT3, ZBTB46, EFNB1, TIMP4, DGKZ, MRPL53, FZD1, TUBG2, HMGCR, PLXNB2, PHC1, GINM1, DMPK, FBXO2, RTL6, LARP6, FUOM, DIRAS1, PCOLCE2, SUPT4H1, SH3TC1, ALPG, BEND3, SLC7A2, AHR, RUNX1T1, DDX55, AMOT, FHOD3, ARID3B, IQGAP3, H2BC17, EMILIN2, OR7E24, LRRC1, BCL11A, SLC2A4RG, EXT1, UBE2S, TPK1, NOL11, APOE, SQSTM1, TMEM175, ZNF808, TMEM214, FLVCR1, MCM7, LEFTY1, GALNT10, SERF2, MRGPRF, ANAPC13, NFKB2, NET1, ETV6, MFF, CERT1, ZDHHC14, TOR2A, PHACTR2, CHPF2, INAFM2, AIFM2, IGLON5, FAM20C, BTBD1, RNF208, PRKCA, HTRA1, LAMA5, TNFRSF10B, SP110, WNT5B, DPYSL2, POLD4, CTF1, ANKS1A, RAB36, KLHL29, EFNA1, POLR2L, CLDN4, KIT, ADGRG2, HAPLN1, MMP24OS, ATP9A, CPT1A, FAM3C, DHX37, BMP7, PLPP1, SLC7A4, RALGDS, P3H3, FBRS, HSD17B11, VAX2, NFIC, DLX5, POLD3, SPRY1, KCNJ12, DLX6, RPS6KA2, VGF, TPRN, CENPH, AGER, HPGD, QSOX1, TNK2, SLC31A2, CDCA7, NPPB, CD24, CDK20, GSTA3, PLEKHA2, PRDX4, GLIS2, AIF1L, LRRC20, STIL, NSUN7, UTP18, COL9A3, STOML1, IL6, SPEG, TRIML2, ARL4C, HMGB3, BUD13, LOXL1, CDH2, C1orf54, G3BP1, CDH1, AKAP9, MKKS, ENHO, PIK3R4, PSAPL1, CRIPTO, ATP1A4, SLC38A1, QTRT2, LGALS3BP, ULK1, SLC29A1, DHTKD1, TNPO3, TNFSF9, MRPL24, CREM, DNMT3B, SMARCD3, CBS, DCTN3, KLF4, H1-2, CERCAM, MMD, TIAM1, ZNF587B, PPFIBP2, LMTK1, IGDCC3, MAGED4B, SLC38A5, H2AC6, EEF1A2, MGST3, IKBIP, RAD51AP1, ABTB2, CBX6, ABRACL, ARL6IP5, KDM7A, DNAAF2, GJC1, PGM2L1, LIMCH1, CCNE1, GSDME, MAP6D1, DERA, EVC, STARD8, RPRM, SMPD1, POLA1, TNFRSF21, L1TD1, RGS5, KCNN2, C19orf12, YBX2, IKZF4, RETREG1, NDC1, NUP160, MAGED1, NAV2, SOX11, NODAL, GPC4, SHC3, LTBP1, ADSS1, CEP15, PABPC1

Column: oncotarget-11-4735-s002.xlsx-Supplementary_Table_5-Unnamed_1
Genes (591): IRX1, CAVIN3, CPXM2, TNRC18, PPFIBP2, KHDRBS3, STOX2, BIK, PPP4R1, PMEPA1, MGAT3, TSPAN18, SIAH2, SRP72, GPRC5B, H2BC9, AKAP12, TLE5, BAG1, RALBP1, SLC20A2, PCOLCE2, A4GALT, CYBA, LDHB, NAV2, MZF1, ANO2, ABTB2, SOX3, COL18A1, PIP4K2A, DCAF7, RAI1, AP1S2, LMO1, EML4, C11orf96, MPP2, PLAU, CAPG, SLC7A3, AUTS2, GDF15, PDSS1, ADAMTSL2, ALDOC, DPPA4, ZBED3, EFHD1, PPAT, SFMBT1, FBXO2, ZCCHC3, GSTA4, USP9X, HS6ST1, LLPH, SNRPN, SPON2, FUCA2, RNF5, CNN1, CTDSP1, FERMT1, NFE2L1, ENHO, ABHD12B, HEY1, SYT17, PHB2, MFAP2, TRAF5, SLC7A1, HHLA1, CTDP1, PRAC1, TBC1D16, RASIP1, TFAP2C, FOXD3, GPC4, GRHL3, FADS1, SSC4D, VOPP1, ANXA2R, PSPH, ASB9, CYBC1, OAT, OSBPL6, IRX2, POLR2B, NPFF, MYL9, INPP5F, SLC8A2, IDH1, IL6, GPR162, COLEC12, RRAS, L1TD1, CSF3R, GPHN, NTS, SDC4, TRIM45, GLRX, RIMS4, KIN, BLMH, COL9A3, ARMCX6, SMS, CISD2, IFFO1, MAP3K14, IGFBP7, GPM6B, APEX2, CYP2S1, TCF7L1, RGS5, CYB5A, PHLDA1, TMCO1, PRODH, LAS1L, MMP23B, EIF2AK2, OGDHL, GSPT2, NOL11, NTF3, TRIB3, H2BC17, ITM2C, PDCD2L, EGLN1, H2BC12, RTL5, OPLAH, SOX11, TM7SF2, TLE6, MFAP5, HSPG2, WNT6, ADCY3, ARMCX5, ID2, OAZ2, TEPSIN, HOMER3, APELA, GCSH, MAGED2, H2AC7, SRGAP2, KTN1, HK1, GRB7, TNFRSF10C, NOA1, DUSP6, NXPH4, TTLL12, EFNB1, ZNF671, GATA6, SERPINB9, ITPKA, SALL3, EPB41L5, GRIPAP1, SULF2, SEMA6A, SUSD2, MYLIP, TNFSF9, PLBD1, COQ5, CYSTM1, PIM2, MGST2, GJC1, SPP1, TFCP2L1, LASP1, DPP3, PMAIP1, ZFP42, FOXP1, REST, ITM2B, HECTD1, CD9, MAP3K13, CHRNA7, RBM38, LRRN2, KIAA0040, ZNF580, ZNF462, LYPD1, TNFRSF25, TLE2, IGFBP2, SLC38A5, EXO5, BEX3, NUP35, ST3GAL2, HINFP, ABCC2, REC8, YBX3, REEP4, PRDX2, LGALS3, ULK1, BBS9, MAPT, MFAP3L, TRO, DDRGK1, H4C8, ABHD14A, ISOC1, C2orf72, H2BC13, GJA1, TCEAL8, SPRYD3, BMPR1A, XPNPEP3, CLDN10, GNAZ, WLS, SLC7A7, ZNF697, GABRP, RNF130, TMSB4X, PSMD3, ITPRID2, ABRACL, ZNF75A, AIF1L, PCBD1, NARF, ZNF512B, SMOC2, FOXN3, ANAPC11, TSLIG3C, EXTL3, APOO, GSTO1, MEX3A, C1orf54, LEFTY1, H2BC5, NKAIN4, RRBP1, CFLAR, ALDH2, KAZALD1, ISG20, CEP15, IGFLR1, C1S, MYO1E, TSTD1, NES, PIN4, GSTA3, TRIM68, MAP3K3, CLU, HLA-DRB3, EML1, TUBG2, CLCN5, BEX2, MEDAG, RGS2, TPM4, DPPA2, DDX3Y, KCTD1, WBP1L, GLT1D1, CCL2, HERPUD1, VIM, ADD2, HECA, CHST15, ATF6, ADA2, HTATIP2, CDON, PLPP5, FOXO1, SDC1, ALG6, COL1A2, DLX5, OXSM, C15orf61, CILK1, SYNDIG1, C19orf81, HLA-DRB1, DCP1B, LRP4, BCL11A, CPE, PGM1, MERTK, CPAP, HMGA1, FZD4, FAM117A, PCSK5, DEAF1, ZFP36, SLC2A4RG, TOM1, POU5F1, S100A3, GPC2, CREBL2, CKLF, CD52, LOC647264, CBS, PRKAR2B, ENPP4, PGK1, DLX6, TTYH1, BCL2L2, PRIM2, BEND4, NDN, HYI, CLDN3, CCDC3, FZD7, SH2B2, ADA, GPR19, BARX1, CCN1, ZNF398, TMSB15A, SIPA1L1, OBSL1, CTF1, MAD2L2, DEGS1, UPP1, ENPP1, PLPP1, FABP5, DMTN, SIRT7, HLA-DRB5, UNK, PARD6G, IGFBPL1, SLC7A2, CAPN5, FOXD1, GAL, SLC16A5, PIK3C2B, TMEM45A, SACS, FAM171A1, OLFML3, AR, ROR2, GALNT14, CKB, ARL4C, LITAF, GFPT2, USP18, HLA-DQB1, CDKN1C, PET117, SAT2, DNMT3L, FHOD1, RUNX1T1, TXNL1, CDCA7L, CFAP36, MMP24, PTPRS, MTNAP1, RHPN2, ABCB8, SCPEP1, FBXL7, GDF3, PDE4DIP, GALC, C17orf58, RAD50, PJA1, STON1-GTF2A1L, GLDC, VASH2, MCAM, CEBPG, C1orf198, SCGB3A2, DERA, ITPRIP, PRDX4, VTCN1, SLC16A2, MYBL2, THY1, TMEM108, CPVL, COMMD3, JPT1, LAMA1, GABRB3, SEMA6C, PRPH, SOX2, EMC9, DOK1, CAPN6, KRTAP6-3, EPHB6, RAP1B, MRS2, DYRK4, COL4A2, UGCG, TCF15, GYG2, STARD8, SLCO4A1, PDE6G, EPHX3, INPP5A, SHMT2, ZIC3, ITM2A, NRK, RBPMS, CMTM8, PLPPR3, CD70, CXCL12, HPGD, RNASEH2B, RAB31, TCEAL9, IER3, SPINK2, COL4A1, MMP9, CACNA1H, VMP1, SPNS2, CLEC4D, ZC3HAV1, RETREG1, ZSCAN10, IGLON5, ANKMY1, NDUFA9, NENF, STARD3NL, ZFTRAF1, CTPS2, ZSWIM8, PDGFA, GPR160, CDH3, WDR77, SAT1, ALPG, KLK8, LARP1B, DEPP1, COL6A1, MAP4K5, H2BC14, MED14, ATP6AP2, PRKAR1B, TPK1, PTPN18, ADRA2C, RTN2, MTERF4, ZNF385A, SLC16A4, CCL26, H1-2, MACROH2A1, RNF43, MNX1, SPR, SULT4A1, CCDC77, HMX1, F12, REPS1, EIF4EBP1, LZTS1, TFPI2, MEIOB, STOM, SLC46A1, PALLD, MSN, DCLK1, PGRMC1, H2AC19, ART5, UPRT, GABARAPL1, CREB3L2, PCDHB5, SNURF, KCNMB4, KLF11, BCAT1, NR3C1, ARL16, MAGEL2, PCDH7, AGAP3, CHSY1, UQCC6, TRIM22, ABCB6, PPP1R3B, INTS13, ATP5IF1, MRPS26, PAICS, CSTB, ARPC1A, GTSF1, RELB, CLSTN1, NR6A1, TIGAR, RBPMS2, MRGPRF, ZNF256, ZNF532, SLC2A10, PTS, SOCS1, CD83, FAM110A, CCDC50, SNN, FBXO41, MARCHF9, IMPA1, NANOG, DRAXIN, CYB5R2, MICB, TRIML2, PLSCR1, MMP2, TMEM107, KDELR2, KLF2, MCEE, TBCD, HAND1, TRAF4, HOXD13

Column: oncotarget-11-4735-s002.xlsx-Supplementary_Tables_6-Unnamed_1
Genes (548): HLA-DRB3, HPGD, C1orf54, VTCN1, CPAP, ITM2C, CISD2, RIMKLB, HMX1, NAV2, NTS, SLC20A2, NDC80, COBLL1, CAPN5, MICB, SLC25A46, NENF, RTL5, NEURL3, BCL11A, WDR45B, TNRC18, DPPA2, ZIC3, FABP5, MMP9, LTBP1, IRX2, MEN1, HOXD13, DLX5, STOM, F11R, COMMD3, MAGEL2, GTSF1, TOM1, ABRACL, DPP3, CLU, CTDSP1, IGFBP7, H2BC14, BAP1, TCF7L1, DDX11, SPP1, REPS1, GSTA3, CD83, LLPH, SOX3, COLEC12, DCP1B, H1-2, FOXO6, SIPA1L1, COMMD6, ATP1A1, LPIN2, PSRC1, ADAMTSL2, NF2, CHST7, CLEC4D, S100A10, RGS2, MEDAG, DCAF7, REEP4, TEAD4, ADA2, RNF43, MYL12B, SNURF, PLPP5, SRGAP2, CLSTN1, POGLUT3, TCEAL9, WLS, FADS1, PHF19, DERA, DNMT3B, RFTN1, KHDRBS3, AIFM2, KLF11, STX1A, MYLIP, PAM, SELENOW, MARVELD1, H4C8, NDUFAF1, HLA-DQB1, TBC1D2, PLAU, KLF13, NFE2L1, DGCR6L, HGSNAT, HLA-DRB1, SLC16A4, LRATD2, TIGAR, RASIP1, RAI1, TERT, IGFBP2, DNAJC15, PCP4, ZNF532, GDF3, SCPEP1, ISOC1, FZD7, CYP2R1, ZNF75A, FOXD3, CTDP1, MCRIP1, FOSL2, SNRNP25, PIK3C2B, SERHL2, ULK1, TNK2, RAD50, E2F8, EZR, ABTB2, CYB5A, BAG1, FAM222A, MAP3K3, MGAT3, NFE2, DRAXIN, NARF, ALDOC, TRIM45, CECR2, SLC25A39, RALBP1, EFHD1, FBXL7, ARMCX6, C1orf198, C2CD5, OAT, PCDH7, GLDC, CXCL12, PCLAF, NOA1, KCNMB4, UTF1, SIAH2, IGFLR1, CAVIN3, MTNAP1, VWF, FADS2, FAM171A1, PSPH, THY1, CAPN6, SAT1, CD52, STON1-GTF2A1L, CEP15, EFNB1, BBS9, FOXO1, NFKBIA, TSPAN18, CYBA, RELL1, L1TD1, GLT1D1, ZFP36, CHRNA7, GPR19, CYP2S1, MFAP2, MORC4, TMSB15A, H1-0, IRX1, PDE6G, RUMY4, ZNF384, FNBP1L, C19orf33, SOX2, IGLON5, SPRYD3, PTPRS, OXSM, NDN, POU5F1, TSTD1, KPTN, NDUFA9, IL6, ITPRID2, TIAM1, EFNA1, PARD6G, ANO2, KIAA0040, SCGB3A2, CCL2, BEX2, FAM86B2, STARD3NL, GSTO1, CDKN1C, BCAT1, COBL, ZNF462, CDON, HHLA1, ADRA2C, ALPG, DCLK1, PPM1N, KCNN2, C15orf61, BORCS7, TFAP2C, SEZ6L2, EPHB6, CLIP4, MARCHF9, LMO1, DYRK4, CCL26, MEA1, PLPP1, COL4A1, CYSTM1, TTYH1, UGCG, EIF4A2, DNAJC6, OBSL1, TRO, NTAN1, FUCA2, MPP2, ADAMTS1, GATA6, GREM2, SQSTM1, CHST15, AR, TRIM25, PCSK5, FYTTD1, CREBL2, CYBC1, TCF15, CDH1, MAD2L2, TLE5, NT5DC2, FOXN3, ITM2B, OSBPL6, PIN4, SUSD2, CUL9, CFLAR, ARL4C, GPC4, TBC1D7, GJA1, PRODH, C11orf96, LRP4, ADA, GRB7, SPINK2, MAP3K13, LZTS1, CBX2, GPHN, CYB5R2, ETS2, TMSB4X, ARID3B, LOC647264, CDH3, GPC2, FERMT1, GABRB3, MFAP3L, COL6A1, STARD8, MYBPH, PTPN6, NR3C1, MGST1, COL9A3, IGDCC3, ABCC2, REST, HOXB2, SPSB2, RIMS3, H2BC12, COL6A2, EIF4EBP1, FGFR3, REC8, ENHO, ZSWIM8, GALNT14, CHSY1, LARP1B, CTSC, TM7SF3, PACSIN3, LGALS3, INTS13, SULF2, ABCB6, MACROH2A1, KLF2, RUNX1T1, TRAF5, LEFTY1, TMEM177, ZCCHC3, MMP24, NKAIN4, PHC1, RIMS4, FTHL17, DYNLT3, SRP72, CSTB, RUNX1, ATP9A, ZFP30, ATP7B, EGLN1, OLFML3, STOX2, FRAT2, MBD2, PDK3, PPP1R3B, SLC39A11, DNLZ, COL18A1, NES, NTF3, CPXM2, MRS2, ZC3HAV1, NANOG, KLK8, ZNF423, GABRP, CLCN5, DPPA4, TRIB3, BEND4, OPLAH, CDYL, DOK1, SLC40A1, AUTS2, PLPPR3, HEY1, KAZALD1, ARRDC1, ATF6, MAGED4B, PEG10, BEX3, CKLF, CRIPTO, IGFBPL1, BZW1, TPK1, PMAIP1, KCTD1, RIN2, RNASEH2B, EXO5, VOPP1, TFCP2L1, TBC1D16, NRK, TMEM108, LAMC2, PRKAR2B, CD9, FBXO41, TPM4, ENPP4, SLC38A5, PDCD5, PCDHB5, ASB9, PDE4DIP, GDF15, CD70, UPRT, TNFRSF25, GRHL3, SEMA3B, CLDN10, PHB2, RETREG1, RGS5, TENM2, MEIOB, ABCA1, RAC3, KBTBD11, PRAC1, MAGED2, MCEE, HDIP1, ABHD12B, SKAP2, ART5, EML1, VASH2, GGA3, TNFRSF10C, LRRN2, IDNK, LCLAT1, SLC7A3, TNFSF9, ZNF697, ZNF398, MZF1, AHR, USP18, GPR162, SPNS2, C2orf72, CCDC77, CCDC50, COQ5, FAM117A, DNMT3L, SEMA6A, ALG6, PPAT, PDGFA, TRIM37, ZSCAN10, CCDC3, DPP4, APELA, TRIML2, ATL3, DDX3Y, ADCY3, CCN1, WWC1, SLC8A2, SPR, PKDCC, AFMID, C17orf58, ZFP42, SLC2A4RG, TMEM63C, SDC1, YBX3, TCEAL8, PRDX2, SULT4A1, NPEPL1, MMP23B, LYPD1, LAMA1, NCOA7, HS6ST1, CAPRIN2, ITM2A, GLRX, ISG20, COL4A2, CACNA2D2, SEMA6C, SOD2, GSTA4, DDRGK1, CAPG, SPON2, ARL16, ALG13, HYI, COL1A2, RXRA, GPI, GPR160, RBPMS2, WNT6, SLCO4A1, SELENOP, NPFF, PNMA8A, TM7SF2, AP1S2, TLCD3A, MCAM, PRDX4, SNN, SDC4, PMEPA1, MFAP5, ADD2, GPM6B, RNF24, PRKAR1B, PLBD1, ID2, HLA-DRB5, NREP, ADGRV1, LDHB, NUDT1, KANK4, MEGF8, SH3RF1, WNT11, TPCN1, MT1X, YBX2, DZIP3, SNRPN, MAPT, SOX11, PCBD1, KRTAP6-3

Column: oncotarget-11-4735-s002.xlsx-Supplementary_Table_7-Unnamed_1
Genes (245): ALDOC, ITPRID2, MFAP5, MGAT3, CHST15, IL6, CDKN1C, SNN, RAI1, ANO2, FBXO41, GRHL3, ABHD12B, LRP4, PCDH7, CCDC77, NTS, PRKAR2B, FABP5, SPR, BEX3, PMAIP1, COL4A2, GSTO1, C17orf58, TSPAN18, REST, GSTA3, ABCC2, CEP15, GPHN, USP18, SLC7A3, NOA1, SPP1, CD70, COQ5, SPRYD3, BCL11A, KAZALD1, NR3C1, UPRT, RETREG1, C1orf198, IRX2, SOX11, POU5F1, OSBPL6, LGALS3, HOXD13, SLC38A5, EGLN1, NES, NDN, INTS13, NRK, FZD7, SOX2, GJA1, GDF15, KRTAP6-3, DERA, AR, MARCHF9, HLA-DRB1, WLS, VASH2, HLA-DRB3, COL4A1, CLDN10, TPK1, MFAP3L, MTNAP1, C11orf96, GPC2, L1TD1, MAGEL2, GABRB3, SAT1, ABTB2, H4C8, APELA, COL1A2, TCEAL9, CPAP, ABRACL, TTYH1, STOX2, PDE4DIP, TMSB15A, ADA2, PDGFA, TM7SF2, GABRP, TRAF5, AUTS2, BEND4, LEFTY1, AP1S2, DCP1B, TNFSF9, SCGB3A2, ULK1, CDH3, PCDHB5, FERMT1, HPGD, REPS1, CYP2S1, RNF43, NPFF, RGS2, SIPA1L1, NENF, TRIB3, HHLA1, STON1-GTF2A1L, KLF2, CKLF, ADCY3, TCF7L1, CCDC50, ZSCAN10, EML1, GALNT14, TCF15, VTCN1, MICB, PLBD1, ADRA2C, TFCP2L1, MEIOB, MACROH2A1, GLDC, SPNS2, TNFRSF25, CPXM2, TNRC18, ITM2A, PCBD1, PLAU, COMMD3, ZNF75A, SEMA6A, UGCG, GPC4, RASIP1, SLCO4A1, ENPP4, TRIM45, NAV2, ZIC3, FOXD3, CREBL2, ENHO, ZFP42, MAD2L2, TFAP2C, STOM, GLT1D1, GLRX, EFNB1, PLPP1, DRAXIN, WNT6, IGLON5, STARD8, SPON2, NTF3, PDE6G, OAT, IGFBPL1, CCL26, EPHB6, H2BC12, SOX3, GPR19, KLK8, GPM6B, CAVIN3, ZNF398, CD9, RTL5, CXCL12, ADD2, HEY1, KCNMB4, ARL4C, RBPMS2, TIGAR, CTDP1, C1orf54, MCEE, PLPP5, GRB7, TLE5, EIF4EBP1, DOK1, GDF3, ZNF697, DCLK1, DLX5, ID2, LOC647264, SRGAP2, LDHB, ALPG, CISD2, PRDX4, CYSTM1, ZSWIM8, H1-2, ADAMTSL2, COL9A3, LYPD1, GATA6, ART5, DPPA4, TNFRSF10C, OLFML3, EFHD1, SPINK2, MRS2, RGS5, RUNX1T1, DNMT3L, H2BC14, MMP9, NANOG, PRODH, SLC8A2, CCDC3, SIAH2, PPAT, GPR160, CYB5A, CLEC4D, MCAM, KLF11, DPPA2, PHB2, LMO1, ZC3HAV1, TRIML2, SLC2A4RG
